Paper: PMC11978646
Gene lists read by software from the paper's tables and supplementary files (Rummagene). Names were converted to human gene symbols, whatever the organism studied; row order is not kept.

Column: DataSheet1.pdf-1-Unnamed_0
Genes (6): PER1, CRY1, BMAL1, PER2, NFIL3, DBP
